Paper: PMC6728947
Gene lists read by software from the paper's tables and supplementary files (Rummagene). Names were converted to human gene symbols, whatever the organism studied; row order is not kept.

Column: 12882_2019_Article_1548.nxml--Gene_Name
Caption: Renal tissue was collected in RNase-free centrifuge tube using Trizol reagent (lot #**1**)  PCR primers used in this studyIL-17IL-6FOXP3IL-10GAPDH
Genes (5): FOXP3, GAPDH, IL10, IL17A, IL6
